Paper: PMC7782524
Gene lists read by software from the paper's tables and supplementary files (Rummagene). Names were converted to human gene symbols, whatever the organism studied; row order is not kept.

Column: 41416_2020_1124_MOESM2_ESM.docx-1-Cellular_movement_17_proteins
Caption: Supplementary Tables
Genes (17): BCAR1, SFTPD, RABEP1, S100A2, GRIA2, CUL7, S100A10, FHL2, MDM2, TRAF4, GRN, MC1R, THBS1, GRB2, KANK1, NRDC, PDPK1
